Paper: PMC11759056
Source: Rummagene, which extracts columns of genes from supplementary tables. Genes are given as human symbols even where the study used another organism, and not in the table's order.

Column: v1.xml-Table_1-Gene_ID
Genes (9): ESM1, CCL19, IFIT5, HSPB9, LSMEM1, STEAP4, IFI6, HSPA2, LIPG

Column: v1.xml-Table_2-Gene_ID
Genes (7): RRM2, DGUOK, CDCA3, SMC2, CD36, SLC7A14, CDK1
